Paper: PMC12496100
Source: Rummagene, which extracts columns of genes from supplementary tables. Genes are given as human symbols even where the study used another organism, and not in the table's order.

Column: jitc-13-10-s002.xlsx-Tabelle1-Supplementary_Table_1_Gene_sets_for_previously_proposed_molecular_subtypes_in_renal_cell_carcinoma
Genes (24): ANGPTL4 CD274 CD34 CD8A COL1A1 COL1A2 COL5A1 COL5A2 CXCL1 CXCL2 CXCL3 CXCL8 EOMES ESM1 FAP FN1 IFNG IL6 KDR MMP2 PECAM1 PRF1 PTGS2 VEGFA

Column: jitc-13-10-s002.xlsx-Tabelle1-Unnamed_2
Genes (26): C1R C1S C3 C9 CFB CPT1A CPT2 CXCL1 CXCL2 CXCL3 CXCL8 CYP4F11 CYP4F12 CYP4F2 CYP4F3 CYP8B1 F2 IL6 MAOA MGST1 NNMT PDK2 PPARA PRKAA2 PRKAB1 PTGS2

Column: jitc-13-10-s002.xlsx-Tabelle1-Unnamed_3
Genes (21): AURKA BUB1 BUB1B CCNB2 CCNE1 CD274 CD8A CDK2 CDK4 CDK6 CXCL1 CXCL2 CXCL3 CXCL8 EOMES IFNG IL6 MKI67 POLQ PRF1 PTGS2

Column: jitc-13-10-s002.xlsx-Tabelle1-Unnamed_4
Genes (23): ACACA AURKA BUB1 BUB1B CCNB2 CCNE1 CDK2 CDK4 CDK6 CXCL1 CXCL2 CXCL3 CXCL8 FASN G6PD IL6 MKI67 PARP1 PGD POLQ PTGS2 TALDO1 TKT

Column: jitc-13-10-s002.xlsx-Tabelle1-Unnamed_5
Genes (30): ACACA AURKA BUB1 BUB1B CCNB2 CCNE1 CDK2 CDK4 CDK6 COL1A1 COL1A2 COL5A1 COL5A2 CXCL1 CXCL2 CXCL3 CXCL8 FAP FASN FN1 G6PD IL6 MKI67 MMP2 PARP1 PGD POLQ PTGS2 TALDO1 TKT

Column: jitc-13-10-s002.xlsx-Tabelle1-Unnamed_7
Genes (61): ACACA ANGPTL4 AURKA BUB1 BUB1B C1R C1S C3 C9 CCNB2 CCNE1 CD274 CD34 CD8A CDK2 CDK4 CDK6 CFB COL1A1 COL1A2 COL5A1 COL5A2 CPT1A CPT2 CXCL1 CXCL2 CXCL3 CXCL8 CYP4F11 CYP4F12 CYP4F2 CYP4F3 CYP8B1 EOMES ESM1 F2 FAP FASN FN1 G6PD IFNG IL6 KDR MAOA MGST1 MKI67 MMP2 NNMT PARP1 PDK2 PECAM1 PGD POLQ PPARA PRF1 PRKAA2 PRKAB1 PTGS2 TALDO1 TKT VEGFA

Column: jitc-13-10-s002.xlsx-Tabelle1-Unnamed_8
Genes (8): CYP4F11 CYP4F12 CYP4F2 CYP4F3 CYP8B1 MAOA MGST1 NNMT

Column: jitc-13-10-s003.xlsx-Sheet1-Supplementary_Table_2_DEGs_of_N2_TAM_cells_vs_TAM_cells_of_other_niches
Genes (663): ABL1 ABL2 ACE ACKR3 ACKR4 ACP5 ACTA2 ACVR1 ACVR1B ACVR2A ACVRL1 ADGRA2 ADGRE2 ADGRE5 ADGRF3 ADGRG1 ADGRG6 ADGRL1 ADIRF AHI1 AHR AIF1 AKT1 ALCAM ALOX5AP ANXA1 ANXA2 ANXA4 APOC1 APOE APP AQP3 AR ARF1 ARHGDIB ARID5B ATF3 ATG10 ATG12 ATG5 ATM ATP5F1B ATP5F1E ATR AXL AZGP1 B2M B3GNT7 BAG3 BASP1 BAX BBLN BCL2 BCL2L1 BECN1 BEST1 BGN BID BIRC3 BIRC5 BMP1 BMP2 BMPR1A BRAF BST2 BTF3 BTG1 BTK C11orf96 C1QA C1QB C1QC C5AR2 CALD1 CALM1 CALM2 CALM3 CAMP CASP3 CASP8 CAV1 CCDC80 CCL17 CCL18 CCL19 CCL2 CCL20 CCL21 CCL5 CCL8 CCND1 CCR1 CCR10 CCR2 CCR5 CCR7 CCRL2 CD14 CD163 CD164 CD19 CD1C CD2 CD209 CD24 CD27 CD274 CD276 CD28 CD300A CD33 CD34 CD36 CD37 CD38 CD3E CD3G CD4 CD40 CD44 CD47 CD48 CD52 CD53 CD55 CD58 CD59 CD63 CD68 CD69 CD70 CD74 CD80 CD81 CD83 CD84 CD86 CD8A CD8B CD9 CD93 CDH1 CDKN1A CELSR1 CFD CFLAR CHI3L1 CIITA CLCF1 CLDN4 CLEC12A CLEC1A CLEC2B CLEC2D CLEC4A CLEC4E CLEC7A CLU CMKLR1 COL15A1 COL18A1 COL1A1 COL1A2 COL3A1 COL4A1 COL4A2 COL5A1 COL6A1 COL6A2 COL6A3 COL9A2 COTL1 COXFA4L2 CRIP1 CRYAB CSF1 CSF1R CSF2RA CSF2RB CSF3R CSK CSPG4 CST7 CSTB CTNNB1 CTSD CTSW CX3CL1 CX3CR1 CXCL10 CXCL12 CXCL13 CXCL14 CXCL16 CXCL5 CXCL8 CXCL9 CXCR1 CXCR2 CXCR4 CXCR5 CYP1B1 CYSTM1 DCN DDC DDIT3 DDR1 DHRS2 DLL1 DNMT1 DNMT3A DST DUSP1 DUSP2 DUSP4 DUSP5 DUSP6 EFNA1 EFNA4 EFNA5 EFNB1 EGFR ELANE EMP3 ENG ENO1 ENTPD1 EPHA2 EPHB2 EPHB3 EPHB4 EPHB6 EPOR ERBB2 ERBB3 ETS1 ETV4 ETV5 EZH2 EZR FABP5 FAS FASN FAU FCER1G FCGBP FCRLA FES FFAR2 FFAR3 FFAR4 FGG FGR FKBP5 FLT1 FLT3LG FN1 FOS FPR1 FYB1 FYN FZD1 FZD5 FZD8 G0S2 G6PD GADD45B GAS6 GDF15 GLUD1 GLUL GNLY GPBAR1 GPER1 GPNMB GPR183 GPX1 GPX3 GSK3B GSN GSTP1 GZMA GZMK H2AZ1 H4C3 HAVCR2 HCK HCST HDAC1 HDAC3 HDAC4 HDAC5 HEXB HEY1 HIF1A HILPDA HLA-DPA1 HLA-DPB1 HLA-DQA1 HLA-DRA HMGB2 HMGCS1 HMGN2 HSP90AA1 HSP90AB1 HSP90B1 HSPB1 HSPG2 HTT ICA1 ICAM1 ICAM2 ICAM3 ICOS ICOSLG IDO1 IER3 IFI27 IFI44L IFI6 IFIH1 IFIT3 IFITM1 IFITM3 IFNAR1 IFNAR2 IFNGR1 IFNGR2 IGF1 IGF2R IGFBP3 IGFBP5 IGFBP6 IGFBP7 IKZF3 IL10 IL10RA IL10RB IL11RA IL12RB1 IL13RA1 IL15RA IL16 IL17D IL17RA IL18 IL1A IL1B IL1R2 IL1RAP IL1RN IL24 IL27RA IL2RA IL2RG IL32 IL34 IL4R IL6 IL6R IL6ST IL7R INHA INHBA INSIG1 INSR IRF3 ISG15 ITGA3 ITGA5 ITGA6 ITGA9 ITGAL ITGAM ITGAV ITGAX ITGB1 ITGB2 ITGB5 ITGB8 ITM2B JAG1 JAK1 JAK2 JUN JUNB KITLG KLF2 KRAS KRT16 KRT17 KRT18 KRT19 KRT23 KRT8 KRT86 LAG3 LAIR1 LAMA4 LAMP2 LDHA LDLR LEFTY1 LEP LGALS1 LGALS3 LGALS3BP LGALS9 LIF LMNA LPAR5 LTB LTBR LUM LY75 LYN LYVE1 LYZ MAF MAML2 MAP2K1 MAPK13 MAPK14 MARCKSL1 MARCO MERTK MET MGP MIF MMP14 MMP19 MMP2 MMP7 MMP9 MPO MRC1 MRC2 MS4A4A MS4A6A MSR1 MT1X MT2A MTOR MX1 MXRA8 MYC MYL12A MYL4 MYL9 NACA NCAM1 NDRG1 NFKB1 NFKBIA NKG7 NLRC4 NLRC5 NLRP3 NOD2 NOSIP NOTCH1 NOTCH3 NR1H2 NR1H3 NR2F2 NR3C1 NUPR1 NUSAP1 OAS1 OAS2 OAS3 OASL OLR1 OSM OSMR P2RX5 PARP1 PCNA PDCD1LG2 PDGFA PDGFB PDGFC PDGFRB PDS5A PECAM1 PFN1 PGF PGK1 PHLDA2 PLAC8 PLAC9 PLCG1 PLD3 PNOC POU5F1 PPARA PPARD PPIA PRF1 PRSS2 PSAP PTEN PTGDS PTGES PTGES2 PTGES3 PTGIS PTGS1 PTK2 PTK6 PTPRC PTPRCAP PTTG1 PXDN RAC1 RAC2 RACK1 RAMP1 RARA RARRES1 RARRES2 RB1 RBM47 RBPJ RELA RELT RGCC RGS1 RGS2 RGS5 RIGI RPL21 RPL22 RPL32 RPL34 RPL37 RPS4Y1 RUNX3 RXRA RXRB RYK RYR2 S100A10 S100A2 S100A4 S100A6 S100A8 S100A9 SAT1 SEC23A SEC61G SELENOP SELPLG SERPINA1 SERPINA3 SERPINH1 SFN SH3BGRL3 SIGIRR SLA SLC2A1 SLC40A1 SLCO2B1 SLPI SMAD2 SMAD4 SMARCB1 SMO SNAI1 SOD1 SOD2 SOX4 SPARCL1 SPOCK2 SPP1 SPRY2 SQLE SQSTM1 SRC SREBF1 SRGN SRSF2 SST ST6GAL1 STAT1 STAT3 STAT5A STAT5B STAT6 STMN1 SYK TAGLN TAP1 TAP2 TCAP TFEB TGFB1 TGFB2 TGFB3 TGFBI TGFBR1 TGFBR2 THBS1 THBS2 TIGIT TIMP1 TLR1 TLR2 TLR3 TLR4 TLR5 TLR7 TLR8 TM4SF1 TNFAIP6 TNFRSF10B TNFRSF12A TNFRSF14 TNFRSF18 TNFRSF1A TNFRSF1B TNFRSF21 TNFRSF9 TNFSF10 TNFSF12 TNFSF13B TNFSF14 TNFSF8 TNFSF9 TOP2A TOX TP53 TPI1 TPM1 TPM2 TPT1 TSC22D1 TUBB TUBB4B TWIST1 TYK2 TYMS TYROBP UBA52 UBE2C UPK3A VCAM1 VCAN VEGFA VEGFB VHL VIM VPREB3 VSIR VWA1 WNT3 WNT5A WNT5B XBP1 YBX3 YES1 ZBTB16 ZFP36

Column: jitc-13-10-s004.xlsx-de_sorted_TAM-Supplementary_Table_3_DEGs_of_TAM_cells_within_responders_and_non-responders_to_IO_therapy
Genes (700): ABL1 ABL2 ACE ACKR3 ACKR4 ACP5 ACTA2 ACVR1 ACVR1B ACVR2A ACVRL1 ADGRA2 ADGRE2 ADGRE5 ADGRF3 ADGRG1 ADGRG3 ADGRG6 ADGRL1 ADIRF AHI1 AHR AIF1 AKT1 ALCAM ALOX5AP ANXA1 ANXA2 ANXA4 APOC1 APOE APP AQP3 ARF1 ARHGDIB ARID5B ATF3 ATG10 ATG12 ATG5 ATM ATP5F1B ATP5F1E ATR AXL AZGP1 B2M B3GNT7 BAG3 BASP1 BAX BBLN BCL2 BCL2L1 BECN1 BEST1 BGN BID BIRC3 BIRC5 BMP1 BMP2 BMPR1A BRAF BST2 BTF3 BTG1 BTK C11orf96 C1QA C1QB C1QC C5AR2 CALD1 CALM1 CALM2 CALM3 CAMP CASP3 CASP8 CAV1 CCDC80 CCL17 CCL18 CCL19 CCL2 CCL20 CCL21 CCL5 CCL8 CCND1 CCR1 CCR10 CCR2 CCR5 CCR7 CCRL2 CD14 CD163 CD164 CD19 CD1C CD2 CD209 CD24 CD27 CD274 CD276 CD28 CD300A CD33 CD34 CD36 CD37 CD38 CD3D CD3E CD3G CD4 CD40 CD44 CD47 CD48 CD52 CD53 CD55 CD58 CD59 CD63 CD68 CD69 CD70 CD74 CD80 CD81 CD83 CD84 CD86 CD8A CD8B CD9 CD93 CDH1 CDKN1A CELSR1 CFD CFLAR CHI3L1 CIITA CLCF1 CLDN4 CLEC12A CLEC1A CLEC2B CLEC2D CLEC4A CLEC4E CLEC7A CLU CMKLR1 COL15A1 COL18A1 COL1A1 COL1A2 COL3A1 COL4A1 COL4A2 COL5A1 COL5A3 COL6A1 COL6A2 COL6A3 COL9A2 COTL1 COXFA4L2 CRIP1 CRYAB CSF1 CSF1R CSF2RA CSF2RB CSF3R CSK CSPG4 CST7 CSTB CTNNB1 CTSD CTSW CX3CL1 CX3CR1 CXCL10 CXCL12 CXCL13 CXCL14 CXCL16 CXCL5 CXCL8 CXCL9 CXCR1 CXCR2 CXCR3 CXCR4 CXCR5 CXCR6 CYP1B1 CYP2U1 CYSTM1 DCN DDC DDIT3 DDR1 DHRS2 DLL1 DNMT1 DNMT3A DPP4 DST DUSP1 DUSP2 DUSP4 DUSP5 DUSP6 EFNA1 EFNA4 EFNA5 EFNB1 EGFR ELANE EMP3 ENG ENO1 ENTPD1 EPHA2 EPHB2 EPHB3 EPHB4 EPHB6 EPOR ERBB2 ESAM ETS1 ETV4 ETV5 EZH2 EZR FABP5 FAS FASN FAU FCER1G FCGBP FCRLA FES FFAR2 FFAR3 FFAR4 FGFR3 FGG FGR FKBP11 FKBP5 FLT1 FLT3LG FN1 FOS FOXF1 FPR1 FYB1 FYN FZD1 FZD5 FZD7 FZD8 G0S2 G6PD GADD45B GAS6 GATA3 GDF15 GLUD1 GLUL GNLY GPBAR1 GPER1 GPNMB GPR183 GPX1 GPX3 GSK3B GSN GSTP1 GZMA GZMH GZMK H2AZ1 H4C3 HAVCR2 HCK HCST HDAC1 HDAC3 HDAC4 HDAC5 HEXB HEY1 HGF HIF1A HILPDA HLA-DPA1 HLA-DPB1 HLA-DQA1 HLA-DRA HMGB2 HMGCS1 HMGN2 HSP90AA1 HSP90AB1 HSP90B1 HSPB1 HSPG2 HTT ICA1 ICAM1 ICAM2 ICAM3 ICOS ICOSLG IDO1 IER3 IFI27 IFI44L IFI6 IFIH1 IFIT3 IFITM1 IFITM3 IFNAR1 IFNAR2 IFNGR1 IFNGR2 IGF1 IGF2 IGF2R IGFBP3 IGFBP5 IGFBP6 IGFBP7 IKZF3 IL10 IL10RA IL10RB IL11RA IL12RB1 IL13RA1 IL15RA IL16 IL17D IL17RA IL18 IL1A IL1B IL1R2 IL1RAP IL1RN IL20 IL24 IL27RA IL2RA IL2RB IL2RG IL32 IL33 IL34 IL3RA IL4R IL6 IL6R IL6ST IL7R INHA INHBA INSIG1 INSR IRF3 IRF4 ISG15 ITGA3 ITGA5 ITGA6 ITGA9 ITGAE ITGAL ITGAM ITGAV ITGAX ITGB1 ITGB2 ITGB5 ITGB8 ITM2B JAG1 JAK1 JAK2 JUN JUNB KLF2 KLRK1 KRAS KRT15 KRT16 KRT17 KRT18 KRT19 KRT23 KRT8 KRT86 LAG3 LAIR1 LAMA4 LAMP2 LDHA LDLR LEP LGALS1 LGALS3 LGALS3BP LGALS9 LIF LMNA LMTK1 LPAR5 LTB LTBR LUM LY75 LYN LYVE1 LYZ MAF MAML2 MAP2K1 MAPK13 MAPK14 MARCKSL1 MARCO MERTK MET MGP MIF MMP14 MMP19 MMP2 MMP7 MMP9 MPO MRC1 MRC2 MS4A4A MS4A6A MSR1 MT1X MT2A MTOR MX1 MXRA8 MYC MYL12A MYL4 MYL9 NACA NANOG NCAM1 NDRG1 NFKB1 NFKBIA NKG7 NLRC4 NLRC5 NLRP1 NLRP3 NOD2 NOSIP NOTCH1 NOTCH2 NOTCH3 NPR2 NR1H2 NR1H3 NR2F2 NR3C1 NUPR1 NUSAP1 OAS1 OAS2 OAS3 OASL OLR1 OSM OSMR P2RX5 PARP1 PCNA PDCD1 PDCD1LG2 PDGFA PDGFB PDGFC PDGFRB PDS5A PECAM1 PFN1 PGF PGK1 PHLDA2 PLAC8 PLAC9 PLCG1 PLD3 PNOC POU5F1 PPARA PPARD PPARG PPIA PRF1 PROX1 PRSS2 PSAP PTEN PTGDS PTGES PTGES2 PTGES3 PTGIS PTGS1 PTK2 PTK6 PTPRC PTPRCAP PTTG1 PXDN RAC1 RAC2 RACK1 RAMP1 RAMP2 RAMP3 RARA RARRES1 RARRES2 RB1 RBM47 RBPJ RELA RELT RGCC RGS1 RGS2 RGS5 RIGI RORA RPL21 RPL22 RPL32 RPL34 RPL37 RPS4Y1 RUNX3 RXRA RXRB RYK RYR2 S100A10 S100A2 S100A4 S100A6 S100A8 S100A9 S100B SAT1 SCG5 SEC23A SEC61G SELENOP SELPLG SERPINA1 SERPINA3 SERPINH1 SFN SH3BGRL3 SIGIRR SLA SLC2A1 SLC40A1 SLCO2B1 SLPI SMAD2 SMAD4 SMARCB1 SMO SNAI1 SOD1 SOD2 SOX4 SOX9 SPARCL1 SPOCK2 SPP1 SPRY2 SQLE SQSTM1 SRC SREBF1 SRGN SRSF2 ST6GAL1 ST6GALNAC3 STAT1 STAT3 STAT5A STAT5B STAT6 STMN1 SYK TAGLN TAP1 TAP2 TCAP TFEB TGFB1 TGFB2 TGFB3 TGFBI TGFBR1 TGFBR2 THBS1 THBS2 TIE1 TIGIT TIMP1 TLR1 TLR2 TLR3 TLR4 TLR5 TLR7 TLR8 TM4SF1 TNFAIP6 TNFRSF10B TNFRSF11A TNFRSF12A TNFRSF14 TNFRSF18 TNFRSF1A TNFRSF1B TNFRSF21 TNFRSF9 TNFSF10 TNFSF12 TNFSF13B TNFSF14 TNFSF15 TNFSF8 TNFSF9 TNNC1 TOP2A TOX TP53 TPI1 TPM1 TPM2 TPT1 TSC22D1 TUBB TUBB4B TWIST1 TYK2 TYMS TYROBP UBA52 UBE2C UPK3A VCAM1 VCAN VEGFA VEGFB VHL VIM VPREB3 VSIR WNT3 WNT5A WNT5B XBP1 YBX3 YES1 ZBTB16 ZFP36

Column: jitc-13-10-s005.xlsx-de_sorted_CD8-Supplementary_Table_4_DEGs_of_CD8_cells_within_responders_and_non-responders_to_IO_therapy
Genes (271): ACP5 ADGRE5 ADGRG1 AHI1 AIF1 AKT1 ALOX5AP ANXA1 ANXA2 ANXA4 APOE ARF1 ARHGDIB ARID5B ATF3 ATG12 ATG5 ATM ATP5F1B ATP5F1E B2M BAG3 BAX BCL2 BECN1 BID BIRC3 BRAF BST2 BTF3 BTG1 CALM1 CALM2 CALM3 CASP3 CASP8 CCL5 CCR5 CD164 CD2 CD27 CD28 CD37 CD38 CD3D CD3E CD3G CD44 CD47 CD48 CD52 CD53 CD58 CD63 CD69 CD70 CD74 CD81 CD84 CD8A CD8B CFLAR CLEC2B CLEC2D COTL1 COXFA4L2 CRIP1 CRYAB CSF1 CSK CST7 CSTB CTLA4 CTNNB1 CTSD CTSW CXCL13 CXCR3 CXCR4 CXCR6 CYSTM1 DDIT3 DNMT1 DNMT3A DUSP1 DUSP2 DUSP4 DUSP5 EMP3 ENO1 EOMES ETS1 EZH2 EZR FABP5 FAS FASLG FAU FKBP11 FKBP5 FOS FYB1 FYN G6PD GADD45B GATA3 GLUD1 GSK3B GSTP1 GZMA GZMB GZMH GZMK HAVCR2 HCST HDAC1 HDAC3 HIF1A HLA-DPA1 HLA-DPB1 HLA-DQA1 HLA-DRA HMGB2 HMGN2 HSP90AA1 HSP90AB1 HSP90B1 HSPB1 ICAM3 ICOS IFI6 IFNAR1 IFNG IGF2R IGFBP7 IKZF3 IL10RA IL12RB1 IL16 IL27RA IL2RB IL2RG IL32 IL6ST IRF3 ISG15 ITGA1 ITGAE ITGAL ITGB1 ITGB2 ITK ITM2A ITM2B JAK1 JUN JUNB KLF2 KRAS LAG3 LAMP2 LDHA LGALS1 LGALS3 LTB MAF MAPK13 MAPK14 MARCKSL1 MIF MS4A6A MT1X MT2A MX1 MYL12A NACA NFKB1 NFKBIA NKG7 NLRC5 NLRP1 NOSIP NR1H2 NR3C1 OAS2 OASL PARP1 PCNA PDCD1 PDS5A PECAM1 PFN1 PGK1 PPIA PRF1 PSAP PTEN PTGES2 PTGES3 PTPRC PTTG1 RAC1 RAC2 RACK1 RBPJ RGCC RGS1 RGS2 RIGI RPL21 RPL22 RPL32 RPL34 RPL37 RPS4Y1 RUNX3 S100A10 S100A4 S100A6 SAT1 SEC23A SEC61G SELPLG SERPINH1 SH3BGRL3 SIGIRR SLA SMAD2 SMARCB1 SOD1 SOD2 SPOCK2 SPRY2 SQLE SQSTM1 SRGN SRSF2 STAT1 STAT3 STAT4 STAT5A STAT5B STMN1 TAP1 TAP2 TGFB1 TGFBR2 TIGIT TNFRSF14 TNFRSF1B TNFRSF9 TNFSF10 TNFSF12 TNFSF4 TNFSF9 TOX TPI1 TPT1 TSC22D1 TTN TUBB TUBB4B TXK UBA52 VCAM1 VEGFB VIM VSIR XBP1 YBX3 ZFP36

Column: jitc-13-10-s006.xlsx-Sheet1-Supplementary_Table_5_Top_expressed_genes_of_tumor_cell_containing_niche_1
Genes (46): ANXA2 B2M CD24 CD63 CD74 CLU COXFA4L2 CRYAB CTSD CXCL14 DUSP1 ENO1 FAU FN1 GPX3 HMGN2 HSPB1 IFITM3 IGFBP3 IGFBP7 IL32 ITM2B KRT18 KRT8 LDHA MIF MMP7 MT2A NDRG1 PFN1 PPIA PSAP RPL21 RPL37 S100A6 SERPINA1 SOD2 SPP1 SQSTM1 SST TGFBI TPI1 TPM1 TPT1 VEGFA VIM
